Gene lists read by software from the paper's tables and supplementary files (Rummagene). Names were converted to human gene symbols, whatever the organism studied; row order is not kept.

Genes (1972): CALB1, ANXA1, VCL, ALB, PLD5, HMGB1, TPM3, NCAN, ENDOD1, CCT2, SUPT16H, CYTL1, DLG2, SRP72, PFDN4, ACE, ACTR2, SNRPD3, CAPN2, BANF1, EIF3J, LRRC17, PPM1F, INS, PSMB6, TXNL1, CDH2, H3-7, CUTA, PSMD12, CPXM2, SELP, PRCP, VAT1L, KHDRBS1, PSMC3, PPIL1, RMDN3, RAB11B, BTF3L4, BMP2, TPM2, TNFRSF11A, IGFBP4, MBTPS1, CPOX, BMP4, TTBK2, LAMA2, CCDC18, ADAMTS4, PPA1, PLXNA2, CCBE1, HRNR, MCM6, PTMA, SEMA3F, HNRNPA0, TXN, EFNB2, PRDX6, AAK1, DDX42, TGFB1, TOR1A, RAP1GDS1, FJX1, PAFAH1B3, B3GAT3, CARM1, ZFAND2B, POGLUT2, TWF2, VWF, TXNDC12, GAPDH, CD109, ADAM15, SEMA6D, HLA-E, PFN2, BCAT1, CSF1, SOD1, ECI1, ZNF185, PTPRM, ARPC5, CLEC14A, COL14A1, ROR1, PIR, NAGLU, RPA2, MAN2A1, TNR, CLTC, PAM, MFGE8, TMEM132A, PRDX4, LIPA, XXYLT1, HNRNPH3, UXS1, TUBB, DDB1, EFTUD2, CRELD1, RANBP1, CAVIN2, LRP8, TJP2, EFNB3, SRSF2, B3GALNT1, CAST, NID2, UBE2N, AKR1A1, MEGF8, RTCB, DYNC1H1, NQO1, ADGRL4, ENG, GFPT1, SMPDL3A, DNAJC3, TP53I3, SF3B1, SCARF2, TNFSF15, GALNT2, FLG, NIT2, PDLIM5, SEC31A, WBP2, DCTPP1, HNRNPR, STAU1, MAT2A, RCL1, LAMB2, CXCL1, BAG3, CRKL, ENO3, RPL32, NRXN1, FBN1, CFL1, PPP3CA, H1-4, LXN, PCSK7, RAP1B, RPS27, PGK1, TMED3, KRT78, NASP, IDH1, PLXDC2, HMCN1, PTPRJ, STC2, RBBP7, AFM, DDX39B, DCXR, LAMP1, GNPDA1, CD81, ATP1B3, GALNT6, CTSC, A1BG, PAFAH1B1, GDF15, COPS3, IARS1, CSTA, TPD52L2, MGAT4B, FKBP4, PLG, PSME1, FN1, GOLIM4, LGMN, ACOT7, KRT14, NAXE, FAP, COL12A1, SRSF7, ICAM1, YTHDF3, PPA2, PSMD3, TUBA1B, EZR, EFEMP2, RPS6, EPHB4, CNPY2, PLBD2, IGLL5, FGFR1, KRT9, TCP1, PCCB, CHST14, RPS21, BCAR1, NUDT21, TSNAX, MYL12A, PCDHGA9, RPS20, LIMA1, BOLA2, DMBT1, CRK, COLEC12, MATR3, TMOD3, PSMD5, HNRNPAB, ALDOC, CBS, COL1A1, PRKAR1A, MANF, MAP4, IDS, PGF, PTPRD, FBLN5, GNB2, C1QBP, DPP3, GPS1, FERMT2, MYH7, CNBP, KRT5, GYG1, EPHB2, PLCB1, CDK17, CD55, IGFBP6, UBE2M, ERAP1, LGALS3, AP2S1, RAD23B, JPT2, GAA, PSMB8, ROBO4, C8A, MGAT1, ESAM, ILF3, SHMT2, GPC1, TNFRSF14, F2R, SNRPF, NXPE3, ANPEP, COPE, LSM8, CFP, CCL14, PTMS, PDIA4, GLUD1, FKBP10, VARS1, LOXL2, RAB1A, U2AF2, C6, HSP90B1, GOT1, NT5DC1, MMP11, PXN, RBP4, GALNT4, SRM, HGFAC, LAMA5, TLL1, MAP1A, LRP6, ZFPM2, ADSL, RPS11, ITFG1, HP, MYG1, GSTP1, CHID1, EFNA5, ARPC2, NDST1, IL33R, EIF2A, F9, DYNLL1, HPRT1, ACLY, ECM1, KRT8, CFH, PRKDC, ADAM19, NOTCH4, SNX1, ATP6AP1, CHST3, KRT2, ENO2, CSE1L, ENSA, CKMT2, TAGLN2, PRPF19, TMOD2, GOT2, ACAT2, CBR1, DBN1, RPS3A, B4GALT3, CTSO, AHCYL2, NFASC, YWHAZ, ST6GAL1, EIF1AX, TOP1, S100A11, CBX3, MAPK1, BLVRA, TIE1, AVP, TPST2, GGH, EML2, PRKACA, ARPC4-TTLL3, IL6, BRCA2, LAMB3, CRELD2, PPM1G, XPOT, MAP1LC3A, RRM1, SYN2, MAB21L1, NEO1, DNPH1, TIMM13, ARPC1B, RPS18, SWAP70, FHL2, SIRPA, ITGBL1, SET, MAT2B, TBCA, ATIC, APOD, HSP90AB1, YWHAQ, PGAM4, C9, SUMO2, ICAM2, LRRC59, CNN3, IGFBP2, PTGR1, DCD, HAGH, HTRA3, DNAJC9, NLGN1, TXNDC15, PARK7, BSG, RPS7, SERPINF1, LASP1, SF3A2, CAPRIN1, GNPNAT1, TGM2, KPNB1, TFPI2, PHPT1, SRPX2, RCC2, TTN, RPS12, CSDE1, ATP6V1A, SH3GL1, MYL2, MFAP2, SLIT2, LRIG1, MYLK, TPT1, RAB10, LAMC1, PCMT1, RGMB, HHIP, MANBA, KRT19, PA2G4, ADAM9, S100A16, HNRNPF, BPNT2, HNRNPA2B1, WSCD1, GDF6, GAS6, TUBB1, COL6A2, COL9A1, SCRN1, DCBLD2, CPE, CTSD, TARS1, SNRPA1, SLC39A10, DBI, NUDT14, HYOU1, COL5A2, DDAH2, SSRP1, MACF1, DNAJB4, RCN1, XPO7, SCG2, EIF3D, UFD1, ADGRA3, RPL17, EIF5B, PIN1, MGAT2, RBM8A, UFM1, FSTL1, LOX, PCNA, WASHC4, GM2A, PKHD1L1, DCTN2, IQGAP1, HLA-B, P3H4, ANGPT1, ARHGDIA, EIF4H, RARRES1, PAPPA, SERPINA3, TCERG1, LCK, EPB41L3, RPS5, FUCA1, POMK, URB2, PSMD9, YWHAE, ERLEC1, HPX, LMNB1, EPRS1, TRIP11, MEGF6, NAA15, WDR1, ADGRG6, NLGN3, MESD, SRPX, MGAT4A, C1QTNF5, SEC13, ACTC1, DNAJC10, IL10RB, SYNCRIP, SUMF1, PGLS, ERV3-1, DNAH14, TENM3, HEBP2, BCAM, PPP3R1, COL3A1, F11, PDGFB, SERBP1, PSMB1, APEX1, NRG1, CUL4B, FLNA, SEMA4C, POMGNT1, AEBP1, MYCT1, PEAR1, IGSF1, KIAA0825, MT1M, HTRA1, OR1L6, USO1, HDGFL3, PFDN6, DYNC2H1, ATP6V1B2, NEMF, HEXB, VCAN, PWP1, PCDH12, THOP1, CARD8, RAB7A, ATP6AP2, MAP1B, MGP, SERPINC1, RIDA, XRCC6, TCEA1, SSBP1, TMX3, MT2A, TYRO3, DCDC1, MT1E, PFDN1, RAC1, USP5, VAPB, PGLYRP2, IL7R, BCAN, MGAT5, RPL18A, TPP1, CTTN, CBLN4, PRKCSH, MTA2, UFC1, FAM107B, MSMP, FAM50A, C1R, WARS1, SEMA3D, HNRNPL, KIAA0319L, THSD7A, MAN2A2, PURA, DMD, RPL4, NONO, CP, NEB, SUGT1, TFG, MAP2, PPIF, RPL38, TPD52, YWHAH, CLIC4, C4A, DAG1, CD44, PTGES3, GAP43, PKM, SAE1, PPP2R1A, ITIH2, FZD6, CXCL2, PGM2, ADK, HSPA13, SEMA3C, GNS, B4GALT1, TINAGL1, RIC1, PDIA5, CTNNB1, RPS17, PPIB, INPP1, NEGR1, NHERF1, CYCS, ANG, RAB3A, HNRNPK, GNA13, EFNB1, RBM3, CALM2, MARCKS, RPS10-NUDT3, MMP14, SCG5, CPA4, PEBP1, PLVAP, EPPK1, PGD, RBBP4, PSMB7, COPS4, G6PD, USP15, PLSCR3, PSME2, TPST1, GPX4, MRC2, EIF1, EFHD2, LRPAP1, EIF3B, SERPINH1, IPO9, PLEC, ADAMTS18, RPS25, SLC25A4, CD151, RPLP1, EIF4B, NUDC, CALML5, COPB2, SGCE, HBA1, CCT6A, EIF3E, RAB1B, PLAT, EIF2S2, ENOPH1, DPYS, PLAUR, TP53BP1, ANP32D, FST, CROCC, GUSB, EIF4A3, POMC, PRKAR2A, SERPINB6, ARCN1, KDR, ELOC, GLCE, HNRNPD, ERP44, CTBS, CLN5, HDLBP, SPTAN1, UGP2, PNP, CORO1C, DLST, EXT1, ACO2, BMP6, ADAM23, NAGK, ARF1, PPP1R18, PTPRK, NOTCH1, ARPC3, PLS3, UPF1, PTPRZ1, PIGR, CCDC25, HDHD2, USP25, GC, CAV1, KPRP, RCN3, TUBB8, GNB1, RBM25, PDCD1LG2, FSTL5, JAG2, MAN2B1, UGGT1, SHISA5, SPTBN2, CALU, RNASE4, CCN2, RPLP2, POGLUT3, KYAT3, QSOX2, INTS10, BTD, ADAR, VIM, LMAN1, SF3B3, ASPH, RPL13, BHMT, LRRFIP2, HMGB3, SPARCL1, LDHA, APOA1, NECTIN3, THBS4, ESM1, OTUB1, EIF3F, PECAM1, CFD, PCDH7, KTN1, HNRNPH1, TGFB2, ACIN1, SCN8A, VTN, GSTM3, DDX5, HLA-A, RPS19, NARS1, ST8SIA4, FH, RPS16, ANXA2, CACNA2D1, SELENBP1, MATN3, PNPO, ARSB, PLTP, FERMT3, RPS15A, SSC5D, BMP1, MFAP4, USP7, POFUT4, HINT1, HMGB2, PDCD5, AK2, TUBB2A, PRSS23, LAMB1, HPD, COL4A1, ARFIP2, PDGFRB, SHBG, SPARC, PLOD2, TXNDC17, FLRT2, PDGFRL, SRRM2, CLSTN2, DES, CCT7, TMPO, ABHD10, ITIH3, CBX1, SUSD5, BKGD, PPID, PODXL, MERTK, F2, EIF5A, RECK, AMIGO2, EXT2, IGFBP5, PRSS1, SNRPB, NRDC, RPL23, PRPF8, TNXB, PAK2, YWHAG, RTRAF, COTL1, TXNDC5, TMSB10, PSMA1, TNPO2, SND1, SPTBN1, AP2A1, IMPA1, LAMB4, PPIH, CAPG, TNFRSF6B, PCDHGA10, PSMA7, PSMD2, PAICS, RTN3, CSRP1, LRP11, CZIB, VIT, KIT, DPYSL5, FKBP1A, HPSE, RNH1, EIF2S3, MAP4K4, CLEC11A, EDF1, COL11A1, TRIOBP, RPL3, CTSA, EIF3G, PLA2R1, FASN, CCN1, CNOT3, RPL10, ART4, ATP5F1A, SPOCK1, BCLAF1, PSMD4, PRG4, DDAH1, EIF3A, COL1A2, BIN1, DAAM2, SNED1, HSPA4L, RPL27, EIF4E, MAN1B1, CST3, CAPZA2, STX7, ARPC1A, CCT3, ANP32A, HMGN1, SERPINA5, LDLR, COPS5, FBN2, CKM, VEGFC, PACSIN2, FLNC, ZNF662, ALCAM, AGRN, BCAP31, UROD, RPS10, CADM1, ERH, ALYREF, UBQLN2, GSPT2, CCDC138, DSG1, HSPE1, TNFRSF21, GBE1, PCBD1, CDH13, CCDC88A, PSMC1, CA3, HNRNPDL, PPP2R2A, KHSRP, RAB14, RPLP0, RHOC, TF, C8B, SRSF1, GALNT13, JPT1, NAP1L4, MYL6, MAN2B2, FAM3D, HSPA8, SERPINB1, DVL1, HSP90AA1, RANBP6, PROCR, LIPG, HMGCS1, B4GAT1, PCDHGA12, ITIH4, NSF, PLXND1, PDGFA, PITPNA, CLSTN3, ACP1, NBL1, DYSF, LDHB, CALD1, CHORDC1, POFUT1, ITGA2, H1-5, DNAJB11, CLTA, BAG6, TIMM8A, PPP1R7, CD99, ITGA5, KLKB1, POFUT2, ABRACL, IFI16, ENAH, PSMA4, PPIA, YBX3, HIBCH, IL1RAP, PAPSS2, GSN, COPS2, CHST12, PDGFD, CKB, LY75, TRIR, P4HB, B4GALT7, MMP7, HMGA1, EXTL2, PITPNB, QPCT, AHNAK, AARS1, MDH2, TIMP1, NTN4, SRP9, OGN, SOD2, JMJD8, KRT6A, NRP1, PARVA, IDE, CADM4, RPL36, LRP1, SDCBP, NAMPT, RPS27L, PSMA2, NTM, CD46, LTBP3, SCG3, PUF60, PFN1, EMILIN1, DCBLD1, ANP32E, LCP1, VTA1, RPL18, SNX2, RPL14, SEMA6C, MIX23, KIF5B, GSTO1, TLN1, NAE1, ACAN, PROS1, F11R, PSPH, SORD, ANTXR1, ENPP2, ACO1, ACTN1, THRAP3, MMRN2, MTHFD1, CIRBP, CXADR, BDNF, GLRX, DHX9, RPSA, MAPRE2, ACP2, SH3BGRL2, TIAL1, INHBA, GGCT, CDH5, GSTM2, RPL10A, NUDT5, UBFD1, MYH6, ITGA6, FMC1, VCAM1, CCDC80, PPP1R12A, PSMB3, GIMAP4, TSTD1, PSMB2, RUVBL1, SULF2, SERPINF2, KRT6B, SRI, APOE, CAPN1, FBLN1, APLP2, ERO1A, FABP7, RPL23A, F10, EHD2, AP2M1, UCHL3, DPYSL3, HNRNPM, TIMP2, AHSA1, ADAMTSL1, APOB, COL4A5, EPHA4, PSMD1, RPL22, FUS, PGM3, SELENOF, SNCA, UBE2D3, MAPT, ZNF428, RAD23A, PTGFRN, SIAE, SRSF3, SNRPE, ACBD3, SDC4, SFRP1, UBA2, ANGPTL2, NID1, DPYSL2, CXCL8, P3H1, PYGB, MTDH, TPM4, ADPRS, TCN2, TRIM2, NOTCH3, ITM2B, GNAI2, NOP56, C7, GASK1B, MFNG, NES, FURIN, H2AC6, TWF1, CTNND1, MMRN1, FKBP9, HEXA, CBX5, TMED4, PCDH10, PXDN, FARSB, HLA-C, QDPR, ST3GAL2, GPI, S100A7, AIF1L, SH3BGRL, RUVBL2, RPL15, PSMC4, EDN1, DDX1, NANS, DAZAP1, RPS26, GMPS, TNFRSF1A, ENO1, NRXN3, FSTL3, FKBP2, HNRNPC, CANT1, DLD, HUWE1, H1-2, SSB, CTSB, BASP1, UGDH, TNC, MMP2, PFAS, TOR1B, PSMC2, NELL2, ARG1, FBLN2, GCNT1, CNN2, ALDH1A1, SERPINI1, APEH, PSMD10, GLUL, EHD1, KRT17, CILP2, ECE1, DTD1, B4GALT5, SUMO1, HK1, CLTB, MAP1LC3B, PTPRF, CHMP4B, RDX, LMAN2, HSPA4, SHC1, CADM3, SERPINB2, DPP9, EEF1B2, ACTR1A, RPS28, VAPA, NAPA, RAB4B, RNASE1, ANXA5, COPG1, BCHE, TNPO1, GFUS, EEF1G, UTRN, IGF2, ARIH2, ARSA, CDV3, GOLM1, TUBA4A, ESYT1, PREP, CTSL, NCAM1, RPN1, RPL27A, RBMX, MCM3, ITGAV, RPL13A, ALDH2, AIMP1, THBS3, CPXM1, DNAH17, CLU, MMP3, CNTN4, SEC23A, IGF2R, COLGALT1, EDIL3, MSN, BPNT1, MMP16, AXL, RPL12, DDX17, LTA4H, TRA2B, CS, RPL5, AP1M1, TUBB4B, CAPZA1, ARL2BP, HARS1, SLC3A2, NNMT, RCN2, RPS23, FNTA, PCDHGC3, CDC37, OBSCN, CCDC124, HAPLN3, AP1B1, SLC34A3, LMNB2, UCHL1, RHOA, FAM20C, CYRIB, AFP, AOC3, PTPRS, NUDCD1, SNRNP200, LAMA4, CACHD1, FAM186A, OXCT1, EWSR1, OLFML3, APOM, BUB3, ALAD, GPX3, SAFB, TXNRD1, CRIP2, RTN4, ADAMTS1, PCDHGA11, TALDO1, SMNDC1, CRYZ, DCTD, H1-10, SMS, CTSZ, PCSK5, LSM3, PSMA8, RANBP2, ST13, ADAMTS9, ITGA3, GMPR2, SRGN, CALR3, S100A6, NOTCH2, LTBP2, TBCC, NOMO2, PVR, PLXNB2, CDC5L, EFEMP1, IGFBP7, SNX12, PDCD6IP, JAM3, PLOD3, NSFL1C, CAND1, FDPS, VBP1, COPZ1, CNPY4, FLT4, SEC24C, CD59, PSMA6, RPS14, JUP, PLAU, GDI1, IGFBP1, ASL, HSPA9, ARPP19, ADAM10, MTAP, GMFB, DNASE1L1, PSMB4, THBS1, ITPR1, KRT85, ADM, GABARAPL2, UBE2V2, PABPC1, IPO7, PSAP, PCDH1, CARS1, AHCY, NPLOC4, STRAP, XRCC5, SMPD1, MICA, PGM1, CASP3, MIA3, C1RL, PSMC5, KRT77, ALDH16A1, AHSG, ALDOA, ZYX, B3GNT2, PLA2G3, GALNS, EFNA1, CAP1, FLG2, TUFM, COL2A1, RPL24, YBX1, RPL8, MTPN, MARCKSL1, API5, NENF, TAGLN, COPB1, GCNT2, MANSC1, RANGAP1, GLA, PGAM1, C4BPA, ACHE, RAB6A, HNRNPA1, STMN1, CDC50A, AK1, KARS1, AKAP12, XPNPEP1, RPL28, ANGPTL4, FABP3, CNTN1, TNFRSF12A, DNPEP, POSTN, PCBP2, DENR, B3GNT5, LGALS1, MDH1, EPHA2, LTBP4, INPP5D, NCR3LG1, LTBP1, RPL21, SUB1, SBDS, ATF6B, PLD3, GLG1, GLOD4, KRT18, RPS9, DCLK2, HAPLN1, CILP, SNX9, CCT8, CALB2, UBR4, NTRK2, UBE2K, UBE2I, FUCA2, PFKP, G3BP1, ETF1, IGFBP3, SERPINA1, DCTN1, AKR1B1, HSPH1, GCSH, ANKRD31, LNPEP, PABPN1, FAHD1, GLUD2, OLA1, LMNA, FRAS1, ADH5, APOH, FSIP2, BGN, LY96, GALNT10, KCTD12, RPL11, CPD, SF3A3, LDLRAD3, BLMH, VAT1, IPO5, GANAB, MMP19, CRTAP, SPRING1, SEMA6B, HSD17B10, PPT2, PCBP1, COL6A3, PRPS1L1, GALC, CEMIP2, ALDH7A1, VNN2, MCAM, NPTX1, SCARF1, CAVIN1, NUCB2, RPS13, ALDH9A1, SERPING1, RPL7A, PCSK1, SIL1, PLCG1, HEBP1, LYZ, PDLIM4, TRIM28, CRMP1, DLG1, FAM20B, FUBP1, METRNL, ST3GAL1, SKIC8, GOLM2, PSMD13, PTPN11, ACYP1, CORO1B, DKK1, RABGGTB, HDGFL2, TPM1, GALNT1, SERPINA7, CLSTN1, EMD, NUCLEOLIN, PDIA6, SERPINB8, PARP1, ERP29, NECTIN2, CANX, TOP2B, COX6B1, UBLCP1, ALDH1A2, UAP1, STAB1, MAMDC2, SF3A1, SFPQ, DDX21, MLEC, EEF2, PPP1R14B, MIF, MINPP1, ENTPD6, CMPK1, DKK3, RPN2, GIGYF2, HNRNPA3, ISOC1, ITGB8, FLNB, ACTR3, PTPA, ELAVL1, GXYLT1, ATOX1, ISG15, EEF1D, NME1, CRTAC1, CRIM1, AMY1A, EEA1, METAP2, GSS, DPP7, DKC1, ANP32B, NEU1, ME1, GTF2I, ZNF407, IGFALS, ACTB, PTPRG, TXN2, CHSY1, COL8A1, PHGDH, PYGL, TUBA1A, GLB1, KRT7, EIF6, HCLS1, PARVB, NECTIN1, HSPA5, CTSV, FHL1, TRAP1, ADGRL1, DYNC1I2, ABCD3, KRT10, GALNTL6, ADI1, MAPRE1, DCPH1, RAB2A, MYH10, MANEA, SERPIND1, YARS1, CSTB, PLOD1, CHMP5, OSMR, ADAMTS7, NUDT9, RPS29, PSMA3, PGRMC1, DDT, NPC2, SPINT1, LRIG3, CPQ, AMPH, SYNE1, TICAM2, FGFR3, TPI1, CTHRC1, MST1, TES, CHST11, C5, FMOD, CCL7, AP2A2, NME1-NME2, ME2, MAGED2, ZNF804A, DARS1, STIP1, AP2B1, CNTN6, PLA2G15, BZW1, MAPK3, MMP1, PEPD, HSPE1-MOB4, GRN, FABP5, CD274, NAGA, ATRN, COL4A2, ATP1A3, EIF4A2, PRDX3, MICB, RAE1, CSGALNACT2, C1GALT1C1, PPP1CB, H2BC15, NPM1, RPL9, KPNA4, CNDP2, HDGF, CDH11, ILF2, GIPC1, ARHGDIB, CD9, ABI3BP, TIGAR, RAN, PPIC, PPP5C, FAT4, THYN1, KRT16, ARGLU1, PRDX1, RPL7, SNRPA, VNN1, TEK, XPO1, KRT222, SLK, CRISPLD1, PCDHGA3, DCHS1, H4C1, BLVRB, CCT5, NRP2, RPL31, MBP, FTH1, MET, PPP2CA, ADA, OIT3, GSTA4, PSMB5, MAG, KRT1, MASP1, DSTN, ROBO1, EIF3L, RNASET2, PSMA5, SEMA3A, ADAM17, VCP, XYLT2, GLRX3, THUMPD1, CCT4, H6PD, EOGT, RPS4Y1, FKBP3, NACA, RPL26, B2M, COL6A1, PEDS1-UBE2V1, GCLC, MMP9, HDAC2, HIBADH, CLIC1, CHGA, NDUFAB1, SNRPD2, NPEPPS, NRCAM, CDH6, ATP5F1B, CCL2, DDX6, PDIA3, MYOF, RPL6, SNRNP70, RSU1, ITGB1, FLT1, SERPINE1, SKP1, SDF4, EHD4, UBE2L3, RACK1, APP, IDH2, PDCD6, PTX3, PRDX5, RPL30, PPT1, VASP, COL5A1, FGG, PCDHGB5, PTPRB, LUM, MAN1A1, BZW2, UBA1, HSPA1B, GBA1, AGR2, HBB, DUT, CAPZB, RARS1, SDF2, CDH15, DDX23, VPS29, QSOX1, MACROH2A1, TUBB6, GDI2, PEA15, TSPAN14, F5, C1QTNF3, FABP4, OS9, COPA, AFDN, FGF2, PRMT1, G3BP2, GALNT7, RPS4X, TACSTD2, DIPK2B, LIMS1, NIBAN2, SYN1, NMT1, PTBP1, PFDN5, TWSG1, RPS8, PMM2, PSMD11, DNASE2, ZNF207, TPP2, MMP10, SEMA4B, PRDX2, RAB5C, HNRNPUL2, PCDHGB7, BHMT2, SH3BGRL3, KRT15, CD276, ANGPT2, RPS27A, OAF, HSPG2, SRSF4, MEGF10, CD93, ULBP2, EIF2S1, RNPEP, UBAP2L, VPS26A, DSP, CNTNAP3, EIF3C, PRSS2, SELENON, ERAP2, HSPD1, CALR, NUTF2, SCPEP1, CST1, IDUA, EIF3I, SUMF2, A2M, RGN, DNAJB9, PDLIM1, ELOB, GNPTG, NAP1L1, KPNA3, RPS2, CAT, H2BC3, CST6, SLC38A10, CNPY3, PTK7, CTNNA1, NT5E, FKBP14, SERPINE2, DSC1, PCDH17, MDK, HGS, RRBP1, SERPINB9, RWDD1, VPS35, COMP, LAP3, DBNL, RPS24, ICOSLG, LYVE1, FSCN1, TKT, NUCB1, NUCKS1, RELT, RPS3, COL21A1, FBLIM1, S100A13, COL18A1, FAM3C, CRYAB, MYDGF, PREPL, ADSS2, HSPB1, CAPNS1, MAN1A2, STC1, TG, GNPDA2, YWHAB, TMSB4X, PSAT1, ADGRL2, HNRNPU, TGFBR3, SNCB, RELN, ABAT, PHYHIP, ACTN4, CFL2, GLO1, KIRREL1, TGFBI, CDC42, ITIH1, TFPI, SRSF5, MYH9, CLEC3B, ARHGEF7, JAG1, UBE2J1, EIF4G1, EIF1AY, TFRC, IL6ST, ACTG1, GFAP, USP14, SBSN, APOA4, CACYBP, SULF1, COL11A2, GRB2, CFI, PRNP, EIF4A1
Column: mmc12.xlsx-HUVEC_secretome-geneSymbol
Caption: Supplemental Table S3

Genes (98): EHBP1L1, MMP1, POSTN, FBN1, COL8A1, AEBP1, TMTC1, KPNB1, GALNT2, HSPG2, LIPG, TGFBI, ACTB, PPP1R21, CDH11, NID2, PXDN, CDC37, SERPINH1, POLR3G, THBS1, HTRA1, LOX, LGALS3BP, IFI30, FN1, ADAM9, SPOCK1, GSN, LTBP1, STC1, HEG1, STC2, HLA-C, LTBP4, PPP1R18, MAP4, PSAP, VASP, MRFAP1, BCO1, THBS2, COL16A1, CCDC80, TAGLN, LAMA5, APLP2, VIM, MMP2, TMEM132A, LOXL4, LTBP2, EFEMP1, TLN1, COL18A1, SERBP1, PDLIM4, MGAT4B, SYNJ1, ECM1, QSOX1, OS9, PAPPA, SAGE1, FBLN2, SYNM, LASP1, COL5A1, PPAT, LTBP3, PEX6, LGALS1, FLNA, SRGN, SCIN, NUCB1, COL4A2, TG, PISD, TAGLN2, SDC4, IGFBP7, SMOC1, IGFBP3, LMNA, CLEC11A, EFHD2, LOXL2, MYH15, COL1A2, DNAJA4, INS, ACTG1, VASN, MAN2A1, LOXL1, MAP1B, ATP8B3
Column: mmc15.xlsx-SMC1_TAILS_HC-geneSymbol
Caption: Supplemental Table S6

Genes (127): AEBP1, LTBP2, SPOCK1, CTSB, SRGN, NCAM1, ACTN4, APLP2, RPS11, EMSY, SHC2, FBLN2, VCAN, TNPO2, GSN, COL7A1, PDLIM5, HEG1, KPNB1, CCDC80, FLNA, TNFAIP3, TGFBI, FN1, FOXG1, COL18A1, STEAP4, AMER2, EIF4B, ADNP2, COL4A2, EEF1G, KRT28, FBXO47, LTBP3, EIF4G2, DBN1, BMP6, EFEMP1, JAK3, PTPRF, COL3A1, FYB2, MECOM, ECM1, LOXL2, PDLIM1, LOX, NES, PCDHGB5, SERBP1, CEP192, EMILIN1, KLHL27, NBEAL2, LAMA5, HSPG2, FSTL1, QSOX1, CCL2, ZSCAN4, MAP4, SLIT3, MAP3K13, TLN1, VIM, TTN, COL5A2, ADAMTS12, LRRC17, MEIKIN, APOA1, TAGLN2, FBN1, IGFBP3, DIS3L, DDX39B, FLNC, ACTG1, PPAT, TMTC1, LMNA, ADAM10, IGFBP7, BMPER, COL6A3, CALU, LTBP1, VAT1, PPP1R21, NBEA, ZNF469, TNS1, AKAP12, BCOR, NID1, COL12A1, TPD52L2, COL5A1, MKI67, PPP1R18, ATP1A2, MMP1, TAGLN, EMILIN3, STAM2, ADAM9, NID2, PAK4, POSTN, LOXL1, SHLD2, COL1A2, CARHSP1, COL16A1, SLC43A1, LASP1, PLIN3, MFHAS1, CAP1, KCND1, COL1A1, PNMA8B, FAT3, MMP2, NCAPD2, MARCKS
Column: mmc15.xlsx-SMC2_TAILS_HC-geneSymbol
Caption: Supplemental Table S6

Genes (71): MAP4, LTBP1, IGFBP7, MMP2, HSPG2, BICD1, MAP2, FBN1, KIF23, COL18A1, IGFBP2, GOLM1, ECM1, THBS1, FN1, EWSR1, PDLIM5, HMGA2, RET, LCORL, SERBP1, BMP6, MCFD2, TF, UBE3C, SIK3, ZNF672, FLNA, AEBP1, ASMT, SRGN, AKAP12, GCNT7, ADAMTSL2, PSAP, FSTL1, CLU, NUCB1, VIM, GASK1B, THBS2, NID2, DMRTB1, LOX, LRRC17, NID1, COL4A1, CYP2F1, LTBP3, ERAP2, ST6GAL1, EFEMP1, MMRN1, THSD4, TLR2, UQCRH, SYNRG, ZNF611, PABPC1, CCN2, DOCK8, ADAMTS3, ZYX, SPOCK1, PROB1, LTBP2, PTBP1, LOXL2, PZP, BCOR, QSOX2
Column: mmc15.xlsx-HUVEC_TAILS_HC-geneSymbol
Caption: Supplemental Table S6

Paper: PMC9035411 (part 2 of 2)
